Paper: PMC6471447
Source: Rummagene, which extracts columns of genes from supplementary tables. Genes are given as human symbols even where the study used another organism, and not in the table's order.

Column: mmr-19-05-3972.nxml--Protein_symbol
Caption: of MI were analyzed by binary logistic regression analysis based on the MRM data (**Table V**)  Sensitivity, specificity and receiver operating characteristic AUC values for urinary proteinsALBUANT3CO3A1AG1APOA1DEF1TRFESPRR3CATZDLK1ITLN1ANXA1Combination of ANT3, CO3, A1AG1, TRFE and CATZ
Genes (8): ANXA1, APOA1, DEFA1, DLK1, ITLN1, ORM1, SLC25A6, SPRR3
